Paper: PMC9538974 (part 1 of 7)
Gene lists read by software from the paper's tables and supplementary files (Rummagene). Names were converted to human gene symbols, whatever the organism studied; row order is not kept.

Column: JCB_202111137_TableS3.xlsx-Lists_of_DE_genes-Unnamed_0
Caption: 57 DE genes compared with the untreated cells (Fig. S2 B, AD8_EX vs. AD8; **Table S3**)  lists DE genes in from EX527-treated cells at terminal differentiation (day 16) and their functional analyses  Click here for additional data file
Genes (13): ADH1B AKR1B10 CES1 EIF3CL HSPB7 INHBB MAFB MAMDC2 PCK1 PPM1K RCAN2 SIX1 VWCE

Column: JCB_202111137_TableS3.xlsx-Lists_of_DE_genes-Unnamed_1
Genes (36): ADAMTS17 CHL1 CNTNAP4 EGR1 FAM20A GPRC5A IBSP INSC KCNK15 MEDAG MMP13 NEDD9 NID2 NR4A1 NTN1 PCSK1 PDE4B PEG10 PHLDA1 PITPNC1 PTGER4 PTPRD PTPRN SCG2 SFRP4 SGCD SGK1 SHISAL1 SMURF1 SPRY1 SPRY2 SPRY4 SRPX2 STEAP4 TGM2 TRIB2

Column: JCB_202111137_TableS3.xlsx-Lists_of_DE_genes-Unnamed_3
Genes (902): AADAT AAMP AASDHPPT ABCA8 ABCC2 ABCC9 ABCG1 ABI3BP ACAA2 ACAD8 ACADM ACADS ACAT2 ACSL4 ACSL5 ACTR10 ACTR6 ACVR1C ADAM12 ADAMTS12 ADAMTS17 ADAMTS2 ADAMTS4 ADAMTS9 ADAMTSL1 ADCY5 ADGRB1 ADH4 ADIPOQ ADISSP AEBP1 AGPAT2 AGPAT5 AGT AIRIM AKIRIN2 ALAS1 ALDH1A3 ALDH1L1 ALDH9A1 ALPL ALX4 ANGPT1 ANGPT2 ANGPT4 ANGPTL1 ANGPTL5 ANOS1 ANXA2 AOC3 APBB1IP APCDD1L APELA APMAP APOB APOD AQP3 AQP7 AREG ARGLU1 ARHGAP28 ARHGAP45 ARHGAP6 ARLN ARMCX5 ASH2L ASPN ASPNAT ATP1A2 ATP6AP2 ATXN10 AZGP1 B3GALNT1 BBOX1 BBS4 BCKDHB BNIP3L BOC BORCS7 BPNT1 BRD2 BRD8 BRIX1 BRK1 BTD BTG1 BTG2 BUD23 BZW1 C11orf87 C14orf180 C1R C1S C1orf115 C1orf198 C4A C5orf15 C6 C7 C8orf33 CA5B CADM3 CALCRL CALM2 CAPNS1 CASP8 CAT CAV1 CAV2 CCAR1 CCDC80 CCDC85A CCND2 CCND3 CCNH CCNL1 CCNL2 CCZ1B CD320 CD36 CD55 CD99 CDC42EP4 CDKN2A CDKN2AIP CDKN2B CDKN2C CEBPA CEBPZOS CERCAM CETN2 CFAP69 CFD CHI3L2 CHMP5 CHPF CHRDL1 CHRNB1 CHST11 CHST7 CHURC1 CIDEC CILK1 CILP CILP2 CIRBP CITED4 CLEC11A CLEC3B CLK1 CLK4 CLMN CLU CMTM3 CNTFR CNTRL COA5 COL11A1 COL16A1 COL1A1 COL1A2 COL28A1 COL3A1 COL5A1 COL5A2 COL5A3 COL8A1 COPS8 COPS9 COQ2 COQ8A CORIN COTL1 COXFA4 CPAMD8 CPE CRELD1 CRELD2 CRISPLD2 CRLF1 CSAD CSPG4 CST3 CTHRC1 CTNNAL1 CTSC CTSF CTSL CTSO CUTC CXCL12 CXCL16 CYB561A3 CYB5A CYBRD1 CYCS CYP4B1 DAP3 DAPK2 DBI DCN DDIT4 DDIT4L DDOST DDX5 DECR1 DEGS1 DEPTOR DGAT1 DGAT2 DHRS1 DHRS11 DHRS3 DIAPH3 DIO3 DIRAS3 DKK1 DLAT DLX5 DNAJB9 DNAJC15 DPEP1 DTD2 DUSP12 DYNC1I1 DYNLL1 DYNLT3 EAPP EBF1 ECHDC1 ECHDC2 ECHS1 ECM2 EEF1AKMT2 EFEMP1 EFEMP2 EFNA1 EGFLAM EGR3 EID1 ELANE ELN ELOC ELOVL3 EMC10 EMC7 EMX2 ENC1 ENGASE ENPEP EPB41L4B EPHB6 ESM1 ETFA EWSR1 EXOG EXOSC5 EYA2 FABP4 FABP5 FAIM FAM241A FAM3C FAM50B FAM89A FANK1 FARSB FBLN2 FBXL12 FBXW8 FCRLB FER1L6 FERMT1 FGF14 FGF7 FGGY FHL1 FHOD1 FKBP1A FLVCR2 FMOD FOXN2 FRMD3 FST FSTL1 FXYD5 FZD4 GABARAPL2 GABRE GADD45G GASK1A GASK1B GDF7 GFM2 GGT5 GGT7 GJA1 GLDN GLI2 GLIPR2 GLIS3 GLRX GLT8D2 GLYCTK GMNC GMNN GOLM1 GOPC GPAT3 GPBAR1 GPD1 GPD1L GPN3 GPR173 GPRASP1 GPT2 GPX3 GPX4 GPX7 GRM4 GSN GSTA4 GTF3C6 GUCY1B1 GYG2 H1-2 H2AC11 H2AC6 H2BC12 H2BC21 H2BC5 H4C8 HACL1 HADH HAPLN1 HAS2 HCAR1 HDAC1 HECW2 HENMT1 HEXIM1 HGF HIC1 HIGD1A HILPDA HINT1 HLA-DMA HMCES HMGB1 HMGCR HMGCS1 HMGN3 HMOX1 HNMT HNRNPA2B1 HNRNPAB HNRNPK HOXC6 HP HP1BP3 HPD HPR HPS5 HPSE HS6ST1 HSP90B1 HTRA3 HYLS1 IBSP ID1 ID3 ID4 IDH1 IDI1 IDUA IER3IP1 IGF1 IGFBP2 IGFBP5 IGFBP6 IGFBP7 IL17D IL17RE INSC IP6K2 IRX3 ISCU ISLR ITGA6 ITGA7 ITGA9 ITGB2 ITIH1 ITIH5 ITM2B ITPA JAG1 JAGN1 JAM2 JUNB KAZALD1 KCNB1 KCNIP2 KCNK6 KCNMB4 KIAA0040 KLB KLF10 KREMEN1 LAIR1 LAMTOR5 LANCL3 LAPTM4A LAYN LBP LENG8 LEP LEPR LFNG LGALS12 LGI4 LGMN LIAS LIMA1 LIMCH1 LIPE LMO3 LOX LOXL3 LPAR6 LPL LRIG3 LRP4 LRRC4 LRRN3 LSM1 LSM5 LSM6 LTV1 LUM LYPLAL1 LYRM4 MACROH2A2 MAGOH MAK16 MANEA MANF MANSC1 MAP1LC3A MAP2K6 MAPK8IP2 MAPK8IP3 MARCKS MARCKSL1 MASP1 MB21D2 MCCC2 MCM7 MCUB MDFI MED10 MED16 MEST MFAP5 MGAT3 MGST1 MMD MMP28 MMP7 MOGAT1 MPC1 MPC2 MPHOSPH10 MRFAP1L1 MRPL16 MRPL33 MRPL42 MRPL50 MRPL54 MRPS14 MT1F MTARC1 MTURN MVD MXRA8 MYC MYCBP MYH11 MYL12B MYPN NAA20 NAB2 NABP1 NAP1L3 NBDY NCOA5 NDNF NDRG1 NDUFAB1 NDUFC2 NDUFS2 NEBL NEURL1B NFATC2 NFKBIA NGFR NIPSNAP3A NIPSNAP3B NLGN4X NMB NOP58 NPDC1 NPM3 NPR1 NPR3 NPTX2 NPTXR NPY2R NRCAM NSDHL NSL1 NUDT11 NUDT16L1 NXF1 OCIAD1 ODR4 OGN OLFML1 OLFML2B OLFML3 OMD OSBPL7 OXCT1 P3H1 P4HA3 PABPC1L PALMD PAPSS1 PARP2 PAWR PBLD PCCB PCGF6 PCIF1 PCK1 PCOLCE PCOLCE2 PCP4L1 PCSK1 PCSK5 PDCD4 PDE1B PDE1C PDE3A PDE3B PDGFD PDIA3 PDZRN4 PEG10 PEMT PEX11B PEX19 PEX7 PFDN2 PFKFB1 PFN2 PGM1 PGRMC1 PHLDB1 PID1 PIGK PIK3IP1 PIK3R3 PISD PITX2 PKD2L1 PKDCC PKP2 PLA2G2A PLAAT3 PLAAT5 PLAC9 PLAT PLAU PLAUR PLCXD1 PLEKHA6 PLEKHG4 PLIN1 PLIN4 PLTP PM20D1 PMP22 PNKD PNO1 PNP PNPLA2 PNRC1 PODN PODNL1 POLR2A POLR2G POLR2K PON2 POPDC3 PPA2 PPARGC1B PPHLN1 PPIC PPM1B PPP1R1A PPP1R1B PPP2R1B PRDX3 PRDX4 PRDX6 PRG4 PRKAR2B PRKCE PRSS23 PRTFDC1 PRXL2A PSMA3 PSMB10 PSMB2 PSMB3 PSMD14 PSMD5 PSME1 PSME3 PTGES PTN PTPRF PXK PYGL PYURF RAB40B RAB9A RABL3 RAMP2 RASL10B RASL11B RASSF2 RASSF4 RASSF9 RBM3 RBM39 RBM5 RBM8A RBP4 RBX1 RCN2 RDH10 RDH14 RDH5 RECK REEP3 REEP5 RETREG1 RETSAT RFLNA RFX5 RGS18 RHBDD3 RHOB RIPOR3 RNF122 RNF125 ROM1 ROS1 RPL21 RPL22 RPL22L1 RPL24 RPL7A RPL9 RPLP0 RPLP2 RPN2 RPS13 RPS23 RPS26 RSPO1 RTL8B RUVBL1 S100A10 S100A11 S100A16 S100B S1PR1 SAA1 SAP18 SAP30 SAT1 SBDS SBSN SCAMP5 SCARA5 SCD SCD5 SCIN SCP2 SCRG1 SCRN2 SCUBE1 SCUBE3 SDC1 SDC3 SDF4 SDHAF3 SDHD SEC11A SEC61G SELENBP1 SELENOM SEMA3G SEMA7A SERPINB8 SERPINE1 SERPINF1 SERPING1 SERTAD1 SERTAD3 SESN1 SFPQ SFRP4 SFT2D1 SFXN5 SGCB SGCD SGCE SHMT1 SHOX2 SHROOM1 SIAE SKIC8 SKP1 SKP2 SLC16A4 SLC25A20 SLC2A1 SLC33A1 SLC35G2 SLC39A10 SLC46A3 SLC7A10 SLC7A6 SLCO2A1 SMARCE1 SMIM10L1 SMIM14 SMOC1 SMOC2 SMOX SMPDL3A SNAI1 SNAI2 SNRPF SOCS3 SOD3 SORBS1 SORBS2 SPARC SPARCL1 SPCS1 SPTSSA SRCIN1 SRM SRP14 SRP9 SRSF2 SRSF3 SRSF5 SRSF6 SRSF7 SSC5D STAR STBD1 STEAP1 STMN2 STMP1 STOM SUB1 SUCLG1 SULF2 SUOX SUSD2 SYNDIG1 SYNPO2 SYT12 TAF15 TANK TAPBPL TBC1D10A TBPL1 TCTA TCTN1 TERF2IP TF TFPI2 TGFBI TGM2 THBS3 THEM4 THRSP THSD1 THY1 TIAM2 TIMM21 TIMM8B TIMMDC1 TIMP1 TIMP4 TINAGL1 TLCD4 TLE3 TLL2 TM2D1 TM2D2 TM4SF1 TM4SF20 TM7SF2 TMA16 TMEM128 TMEM132C TMEM138 TMEM237 TMEM50A TMEM59L TMSB10 TMSB4X TMT1B TMX2 TNFAIP6 TOB1 TRA2A TRABD2A TRABD2B TRAPPC4 TRH TRIB1 TRMT11 TRMT112 TSHR TSNAX TSPAN13 TSPAN15 TSPAN18 TSPAN3 TSPYL2 TTC8 TUBB6 TWIST2 TXNIP TXNL4B UBE2A UBE2Q2 UCHL1 UFM1 UMAD1 UNC5C UPF3B UQCC1 USP11 USP13 USP53 UTP3 VAMP5 VBP1 VCAM1 VEGFA VEGFD VEPH1 VILL VIT VMO1 VWCE WASF1 WDR12 WDR41 WFDC1 WNK4 WWC1 XG YIF1B ZC3H7A ZMYND15 ZNF117 ZNF185 ZNF302 ZNF429 ZNF436 ZNF469 ZNF506 ZNF512 ZNF566 ZNF582 ZNF589 ZNF626 ZNF703 ZNF793 ZNF8

Column: JCB_202111137_TableS3.xlsx-Lists_of_DE_genes-Unnamed_4
Genes (1048): A2M A4GALT AAK1 ABCA1 ABCA2 ABCC3 ABCC4 ABHD2 ABHD8 ABL2 ABR ACACA ACSL3 ACTA2 ACTG1 ACTN1 ACVR1 ACVR1B ADAM17 ADAMTS1 ADAMTS15 ADAMTS7 ADAMTSL4 ADCK2 ADCY9 ADGRA2 ADGRL2 ADH1B ADM2 AFAP1L1 AFDN AFF2 AGAP1 AGAP3 AGFG2 AGL AGPAT3 AHDC1 AHNAK AHNAK2 AHRR AJM1 AKAP1 AKR1B1 AKR1C1 AKR1C2 AKT3 ALDH1A1 ALDH3A2 ALDOC ALOX15B AMDHD2 ANKRD11 ANKRD13A ANKRD27 ANKRD40 ANKRD44 ANKRD50 ANKRD9 ANKS1A ANTXR2 ANXA11 AP3B1 AP3D1 AP5B1 APBA1 APCDD1 APLN APOOL ARAP1 ARFGEF2 ARHGAP20 ARHGAP22 ARHGAP24 ARHGAP26 ARHGAP35 ARHGEF10L ARHGEF11 ARHGEF12 ARHGEF28 ARID1B ARL4C ARL4D ARNT2 ARRDC3 ARSG ARVCF ATMIN ATP1A1 ATP1B1 ATP2A3 ATP2B1 ATP6V0A1 ATP6V0E2 ATP6V1B2 ATP6V1C1 ATP6V1H ATP8B1 ATP9A ATXN1 AUTS2 AVEN AXL BACE1 BAIAP3 BCAR1 BCL2L1 BCR BHLHE40 BICC1 BIN1 BLTP1 BLTP2 BLTP3A BMP6 BMPER BMPR1A BRI3 BRINP1 BRPF3 C14orf132 C2CD2 C3 CA12 CA2 CACHD1 CACNB3 CAD CADM1 CADPS2 CAMK1D CAMKK2 CAMTA2 CANT1 CANX CAP1 CAPG CAPN2 CAPN5 CARD9 CARHSP1 CARMIL1 CBFA2T2 CBX6 CCDC149 CCN1 CCN5 CCNG1 CCNI CD24 CD276 CD44 CD47 CD59 CD9 CDC14B CDC25B CDC42BPB CDC42SE2 CDCA7L CDH13 CDH4 CDH5 CDK5RAP2 CELF2 CELSR2 CEP170B CEP250 CERK CERS2 CERT1 CHD3 CHD8 CHI3L1 CHLSN CHPF2 CHST2 CHST3 CIC CIZ1 CLASP1 CLCN3 CLCN4 CLCN5 CLCN6 CLCN7 CLDN12 CLDN23 CLIP2 CLN6 CLSTN2 CLTCL1 CNNM2 CNNM3 CNTNAP1 COL14A1 COL6A3 COLGALT1 COLGALT2 COPA CPD CPNE7 CPNE8 CPSF1 CPT1A CPT1C CRAT CRYAB CSNK1G2 CSRP1 CTC1 CTDSPL CTIF CTNNB1 CTNS CUL9 CXXC5 CYB5R5 CYGB CYP26B1 CYREN CYSTM1 CYTH3 DAB2 DACT1 DAG1 DCLK2 DCX DDAH2 DDR2 DENND1A DENND2B DENND4C DESI2 DGKQ DHCR24 DHCR7 DHRS13 DIP2C DIRAS1 DKK3 DLC1 DLG5 DLGAP4 DMPK DNAJC3 DNAJC5 DOCK2 DOCK6 DOP1B DSP DTX3L DUSP15 DUSP3 DVL2 DYM DYNC1H1 DYRK3 ECE1 ECPAS ECSIT EEIG1 EEPD1 EGR1 EHBP1L1 EIF2AK3 EIF3A EIF4EBP2 EMP2 ENDOD1 ENPP1 ENTPD6 ENTREP3 EPDR1 EPG5 EPHA2 EPHB2 EPHB4 ERBB2 ERC1 ERGIC1 ERMP1 ESRRA ETV5 EVC2 EXOC4 EXOC7 EXPH5 EZR FADS1 FADS2 FAM114A1 FAM180A FAM20C FAM53C FANCE FARP1 FASN FBLIM1 FBLN7 FBRSL1 FBXL14 FBXL18 FBXL19 FBXO32 FBXO44 FBXW5 FEM1B FHIP1A FKBP15 FKBP4 FLCN FLNA FLOT2 FMNL3 FMO4 FN1 FNDC10 FNIP1 FOSL2 FOXK1 FOXN3 FOXQ1 FOXRED2 FRMD5 FUT8 FYCO1 FZD7 GALM GALNT1 GALNT10 GALNT15 GAN GAPDH GARRE1 GAS1 GBA1 GBE1 GBGT1 GBP2 GCN1 GDF11 GDF15 GDF5 GDNF GFRA1 GGA2 GGCX GIGYF1 GIT1 GLG1 GLI3 GLIS2 GLRB GM2A GNA12 GNAO1 GNAQ GNG2 GNPDA1 GNS GOLGA3 GOLGA4 GOLGB1 GPCPD1 GPNMB GPR107 GPRC5C GRAMD1A GRAMD2B GRB10 GSDME GSE1 GSK3B GTF2IRD1 GUCD1 GZF1 H6PD HABP4 HACD2 HCFC1 HCN2 HDLBP HECA HEG1 HELZ2 HEMK1 HHIPL1 HIP1R HIVEP2 HK1 HK2 HLCS HMBOX1 HMGA1 HMGB2 HMGN1 HPCAL1 HPS1 HR HS1BP3 HS3ST2 HSPA4L HSPA8 HSPB7 HSPG2 HTT HUWE1 ICAM1 ICMT IFIT3 IFT172 IGF2R IGFBP3 IGHMBP2 IKZF2 IL16 IL17RA IL17RD IL1R1 ILRUN INF2 INHBA INHBB INO80 INPP4B INSIG1 INSR INSYN2B INTS1 INTS8 IPO7 IQGAP1 IRAG1 IRAK1 IRS1 IRS2 ITGA11 ITGA3 ITPR1 ITPRIP JUND KBTBD11 KCNJ15 KCNJ2 KCNK15 KCNMA1 KCNS3 KCTD1 KCTD2 KDR KDSR KHDRBS3 KHK KIAA0319L KIAA0513 KIAA0930 KIAA1217 KIAA2013 KIDINS220 KIF13A KIF16B KIF1C KIF26B KIF3B KIF3C KIF5C KIFC3 KLF11 KLF13 KLF6 KLHL21 KLHL26 KLHL36 KLHL42 LACC1 LAMA1 LAMA3 LAMB2 LARGE1 LDAF1 LDLR LDLRAP1 LENG9 LHFPL2 LIMD1 LIMK1 LOXL4 LPAR1 LPCAT1 LPCAT2 LPIN2 LPIN3 LRATD1 LRFN3 LRP1 LRP5 LRRC32 LRRC8A LRRFIP1 LRRK1 LSS LTBP1 LYNX1 M6PR MACO1 MACROH2A1 MAF1 MAGED2 MAGI1 MALT1 MAN1C1 MAN2A1 MAP1A MAP1B MAP2K2 MAP3K5 MAP3K6 MAP4K4 MAPK1IP1L MAPKAPK2 MAPKBP1 MARCHF8 MARF1 MAST2 MAST3 MATN2 MAVS MBD2 MBD3 MBOAT7 MCF2L MCM3AP MCTP1 MDK ME1 MECP2 MEF2A MEGF10 MEGF8 MET MEX3A MFHAS1 MGAT5 MIA3 MIB2 MICAL2 MINAR1 MINK1 MKLN1 MKX MLST8 MLXIP MMP15 MMP17 MOCOS MROH1 MSN MSRB3 MT-CO1 MT-CYB MT-ND4 MT-ND5 MT-ND6 MT1X MTCL1 MTOR MTSS1 MTSS2 MX1 MXI1 MYH9 MYLK MYO10 MYO18A MYO1C MYO1D MYO5A MYO9B NACC2 NADK2 NAGA NAGLU NANOS1 NAV2 NBAS NCK2 NCOA6 NCOR1 NCOR2 NEDD4 NEFL NEFM NEK6 NEO1 NEU1 NFASC NFIB NFIX NHSL2 NHSL3 NIBAN1 NINJ1 NLGN2 NNAT NOTCH2 NPAS2 NPC1 NPC2 NPEPPS NR0B1 NR2F1 NR2F2 NRP2 NT5DC1 NTAN1 NTN1 NTNG1 NTNG2 NTRK2 NUAK1 NUDT16 NUP50 ODC1 OGA OGDH OGFRL1 OPTN ORAI2 OSBPL1A OSBPL3 OSGIN1 OSGIN2 PABPC4 PACS1 PACS2 PAFAH1B2 PAG1 PALLD PAM PAPPA PATJ PCDH7 PCDHGA10 PCLO PCM1 PCYOX1 PDE4A PDE4DIP PDGFC PDGFRB PDK4 PDLIM1 PDLIM5 PDPR PDXDC1 PDXK PDZRN3 PELI3 PER3 PERP PFKP PGAP6 PGPEP1 PHACTR2 PHF3 PHKA1 PIEZO1 PIP4K2A PIP5K1C PITPNC1 PITPNM1 PITX1 PKD1 PKD2 PKM PKN1 PLA2G12A PLA2G15 PLA2G4C PLBD2 PLCB3 PLCD1 PLCD4 PLCG1 PLEC PLEKHG5 PLEKHM1 PLEKHM2 PLEKHO1 PLIN2 PLP2 PLS3 PLXDC2 PLXNA1 PLXNA3 PLXNA4 PLXND1 PNPLA6 POGK POLG PPARA PPARGC1A PPDPF PPFIA2 PPFIBP1 PPFIBP2 PPIF PPL PPM1H PPM1L PPP1CC PPP1R12C PPP1R37 PPP1R3B PPP1R3C PPP1R3G PPP1R9B PPP2R3B PRCD PRDM4 PRELID2 PREPL PRKG1 PRRG4 PRUNE2 PSKH1 PTER PTGER2 PTGFRN PTOV1 PTPN3 PTPRK PTPRM PTPRS PTPRU RAB11FIP3 RAB11FIP5 RAB12 RAB23 RAB29 RAB3B RAB3IL1 RAB42 RAD54L2 RAI1 RALBP1 RANBP3L RANBP9 RAP2B RASSF8 RBM15B RBM19 RBMS2 RBPJ RBPMS RCAN2 REEP2 RERE RETREG2 RFLNB RGL1 RGP1 RIMS3 RIMS4 RIN2 RNF145 RNF150 RNF152 RNF168 RNF169 RNF213 RNF24 RORA RPS6KA2 RRAD RRAGD RRBP1 RTL5 SACK1G SAMD14 SAMD4B SAP30L SASH1 SBF1 SCAP SCG2 SCN9A SCRN1 SDC4 SDCBP SDSL SEC16A SECTM1 SEL1L SELENON SERTAD4 SETX SFRP1 SFRP5 SH3GLB2 SH3PXD2B SH3RF2 SHANK1 SHLD2 SHMT2 SIPA1 SIPA1L2 SIPA1L3 SIRPA SKI SLC11A2 SLC12A4 SLC12A8 SLC15A4 SLC16A13 SLC16A3 SLC16A6 SLC16A9 SLC17A5 SLC1A5 SLC25A12 SLC25A23 SLC25A30 SLC25A6 SLC27A1 SLC2A13 SLC2A4RG SLC31A1 SLC35D2 SLC35E1 SLC35F6 SLC38A1 SLC38A7 SLC39A14 SLC3A2 SLC40A1 SLC43A2 SLC44A2 SLC49A4 SLC4A2 SLC6A15 SLC6A6 SLC6A8 SLC6A9 SLC7A1 SLC7A5 SLC7A8 SLC9A1 SLCO3A1 SLF2 SMARCA4 SMCR8 SMG6 SND1 SNED1 SNN SNRNP200 SNTB1 SNX27 SNX30 SNX9 SOCS5 SOD2 SORT1 SPDL1 SPECC1 SPEG SPEN SPG11 SPG21 SPIRE1 SPON1 SPRYD3 SPSB1 SQLE SQSTM1 SREBF1 SREBF2 SRF SRRM2 ST3GAL2 ST6GAL1 ST8SIA1 ST8SIA4 STARD10 STARD7 STAT3 STAT6 STEAP3 STK32A STK4 STOX1 STRIP1 STX3 SUN2 SVEP1 SYNGAP1 SYNJ2 SYS1 SZT2 TAB3 TACC1 TAGLN TAOK3 TAP1 TATDN2 TBC1D1 TBC1D16 TBC1D5 TBC1D8 TBC1D9B TBCD TBL1X TBX2 TBX3 TCFL5 TCIRG1 TCOF1 TECPR2 TENM4 TESK2 TFCP2L1 TGFBR1 TGFBR3L TGFBRAP1 TGOLN2 THADA THBS1 THBS2 THRA THRB TIMP3 TIPE3 TKT TLE2 TLE5 TLK2 TLN1 TMEM127 TMEM132B TMEM250 TMEM268 TMEM38B TMEM63A TMEM9 TMTC1 TNFAIP2 TNFRSF11B TNK2 TNKS2 TNRC18 TNS2 TOP1MT TOR4A TOX2 TP53BP2 TPCN1 TPM4 TPP1 TRAF5 TRAF7 TRAK1 TRAK2 TRAM2 TRANK1 TRAPPC9 TRIB2 TRIB3 TRIM22 TRIM25 TRIM32 TRIM8 TRIO TRPM4 TRPM7 TRPS1 TSC2 TSC22D1 TSC22D4 TTC17 TTC3 TTLL12 TUB TUBA4A TUBGCP4 TXNDC5 UAP1L1 UBA7 UBASH3B UBE4B UBL3 UBN1 UGCG UGGT1 ULK1 ULK2 UNC119 UNC45A UNC5B UPP1 USO1 USP32 UTRN VAT1 VAV3 VPS18 VPS26B VPS8 VSIG10 WASHC2C WDFY3 WDR1 WDR26 WDR81 WIPF2 WSB2 WWP2 XPO1 XPO6 XPO7 XPOT XYLT2 ZBTB16 ZBTB4 ZBTB47 ZBTB7A ZC3H4 ZCCHC14 ZCCHC24 ZDHHC5 ZDHHC7 ZFP36L2 ZFYVE26 ZMIZ1 ZNF106 ZNF358 ZNF44 ZNF442 ZNF496 ZNF618 ZNF627 ZNF646 ZNF652 ZNF70 ZNF844 ZSWIM8 ZZEF1

Column: JCB_202111137_TableS3.xlsx-AD16_EX527_Down_genes_GO_BP-Unnamed_10
Genes (6): DCN GGT5 HAS2 IGF1 LEP PRDX4

Column: JCB_202111137_TableS3.xlsx-AD16_EX527_Down_genes_GO_BP-Unnamed_11
Genes (7): ADIPOQ FMOD HAS2 HGF LEP NDNF PRDX4

Column: JCB_202111137_TableS3.xlsx-AD16_EX527_Down_genes_GO_BP-Unnamed_12
Genes (9): ADIPOQ EGFLAM FMOD IGF1 LEP LPL NDNF PSMD14 SNAI2

Column: JCB_202111137_TableS3.xlsx-AD16_EX527_Down_genes_GO_BP-Unnamed_13
Genes (10): ADIPOQ CAT CD36 EGFLAM HADH HGF IGF1 LEP OSBPL7 PRDX4

Column: JCB_202111137_TableS3.xlsx-AD16_EX527_Down_genes_GO_BP-Unnamed_14
Genes (11): ADIPOQ DDIT4 DPEP1 GPD1 HGF IGF1 LEP LPL NDNF PEX7 PSMD14

Column: JCB_202111137_TableS3.xlsx-AD16_EX527_Down_genes_GO_BP-Unnamed_15
Genes (13): ADIPOQ DDIT4 EGFLAM GPX4 HADH HGF IGF1 LGMN LIAS LPL OMD PTGES SNAI2

Column: JCB_202111137_TableS3.xlsx-AD16_EX527_Down_genes_GO_BP-Unnamed_16
Genes (15): CAT CD36 DDIT4 DHRS3 GGT5 HADH HGF IGF1 LGMN LUM PEMT PSME3 PTGES RBP4 SNAI2

Column: JCB_202111137_TableS3.xlsx-AD16_EX527_Down_genes_GO_BP-Unnamed_17
Genes (16): AGT APOB APOD CD36 CHST11 DDIT4 GPD1 HADH LEP PID1 PRKCE PSMD14 PSMD5 SCD SNAI1 STAR

Column: JCB_202111137_TableS3.xlsx-AD16_EX527_Down_genes_GO_BP-Unnamed_18
Genes (17): ADIPOQ APOD CAV2 DGAT2 GPD1 GPX4 HGF HMGCR OXCT1 PID1 PRKCE PSME1 PSME3 RBP4 RDH14 SNAI2 STAR

Column: JCB_202111137_TableS3.xlsx-AD16_EX527_Down_genes_GO_BP-Unnamed_19
Genes (17): ADH4 ANGPT1 APOD CEBPA COL3A1 GGT5 GPX4 HGF IGF1 LGMN PRKCE PSMB2 PSMD14 PSMD5 RBP4 SNAI2 SORBS1

Column: JCB_202111137_TableS3.xlsx-AD16_EX527_Down_genes_GO_BP-Unnamed_20
Genes (16): ANGPT1 APOD CD36 DPEP1 GGT5 LGMN LPL PID1 PRKAR2B PSMA3 PSME1 RBP4 RDH10 SNAI2 SPARC VCAM1

Column: JCB_202111137_TableS3.xlsx-AD16_EX527_Down_genes_GO_BP-Unnamed_21
Genes (17): ALDH1A3 ANGPT1 APOB APOD CD36 COL1A1 DDIT4 HMGCR PCK1 PSMB10 PSMB2 RDH10 SNAI1 SNAI2 SORBS1 SPARC STAR

Column: JCB_202111137_TableS3.xlsx-AD16_EX527_Down_genes_GO_BP-Unnamed_22
Genes (16): CAT COL1A2 CSPG4 HADH HMGCR LGMN PNP PRKCE PSMA3 PSMB3 PSME3 PTGES RBP4 STAR TIMP1 TMSB4X

Column: JCB_202111137_TableS3.xlsx-AD16_EX527_Down_genes_GO_BP-Unnamed_23
Genes (15): APOB APOD CHST11 COL1A1 COL5A2 GGT7 GPD1 LEPR NPR1 OMD PRKAR2B PRKCE PSMB10 PSMD5 SCD

Column: JCB_202111137_TableS3.xlsx-AD16_EX527_Down_genes_GO_BP-Unnamed_24
Genes (18): ACAA2 AGT ANGPT1 APOD CEBPA COL3A1 DGAT2 DHRS3 GPX4 HMGCR LOX PCK1 PM20D1 PRKAR2B PSMB3 PSME1 RAMP2 SNAI1

Column: JCB_202111137_TableS3.xlsx-AD16_EX527_Down_genes_GO_BP-Unnamed_25
Genes (17): ABCC2 ADH4 ANGPT1 COL11A1 COL1A2 COL3A1 GGT5 IDH1 ITIH1 NPR1 PCK1 PNP PSMB2 RDH10 SNAI1 THEM4 VCAM1

Column: JCB_202111137_TableS3.xlsx-AD16_EX527_Down_genes_GO_BP-Unnamed_26
Genes (18): ABCC2 ACAA2 AGT CD36 COL1A1 COL5A2 IBSP ITIH5 NSDHL OGN PEMT PEX7 PSMA3 PSME3 SHMT1 SPARC TBPL1 THEM4

Column: JCB_202111137_TableS3.xlsx-AD16_EX527_Down_genes_GO_BP-Unnamed_27
Genes (17): AGT ALDH1A3 CEBPA COL16A1 COL3A1 CSPG4 KAZALD1 NPR1 OSBPL7 PSMB10 PSMD5 PSME3 RDH10 SHMT1 SLC2A1 STAR TIMP1

Column: JCB_202111137_TableS3.xlsx-AD16_EX527_Down_genes_GO_BP-Unnamed_28
Genes (16): AGT COL5A2 DHRS3 ELANE HNMT IGFBP5 LIAS MVD PEX7 PRKCE PSMB3 PSMD5 PSME1 SLC2A1 SNAI1 SPARC

Column: JCB_202111137_TableS3.xlsx-AD16_EX527_Down_genes_GO_BP-Unnamed_29
Genes (18): ALDH1A3 AREG COL1A1 COL3A1 ELANE HNMT NPR1 PFKFB1 PNP PRKAR2B PSMB2 PSME1 RAMP2 SERPINE1 SNAI1 SNAI2 TIMP1 TMSB4X

Column: JCB_202111137_TableS3.xlsx-AD16_EX527_Down_genes_GO_BP-Unnamed_30
Genes (17): ABCG1 AGT ANXA2 CD320 DEGS1 DKK1 ELANE HGF LGMN LIMA1 PCK1 PFKFB1 PSMA3 PSMB2 RAMP2 SERPINE1 VCAM1

Column: JCB_202111137_TableS3.xlsx-AD16_EX527_Down_genes_GO_BP-Unnamed_31
Genes (17): ABCC2 AGT ANXA2 COL3A1 COL5A2 DECR1 FERMT1 PID1 PLTP PSMA3 PSMB10 PSMD14 PTN SERPINE1 SNAI1 SORBS1 SPARC

Column: JCB_202111137_TableS3.xlsx-AD16_EX527_Down_genes_GO_BP-Unnamed_32
Genes (18): AGT ANXA2 CAT CAV2 CEBPA COL1A1 FERMT1 ID1 LOX PSMB10 PSMB3 PTGES SCD5 SERPINE1 SHMT1 SMOC2 SNAI2 SULF2

Column: JCB_202111137_TableS3.xlsx-AD16_EX527_Down_genes_GO_BP-Unnamed_33
Genes (19): AGT ANXA2 APOB CAV2 COL1A2 CTSL ITGB2 KLF10 LGMN LOX LOXL3 NDUFAB1 PNKD PSMB3 RAMP2 SCD SLC2A1 SMOC2 VCAM1

Column: JCB_202111137_TableS3.xlsx-AD16_EX527_Down_genes_GO_BP-Unnamed_34
Genes (15): COL1A2 COL3A1 COL5A2 DGAT2 DHRS3 GGT7 HACL1 HMGCS1 HNMT ITGB2 JUNB LOXL3 SMOC2 SORBS1 SPARC

Column: JCB_202111137_TableS3.xlsx-AD16_EX527_Down_genes_GO_BP-Unnamed_35
Genes (17): ACADM ADAMTS9 ADH4 APOD CAT COL1A1 DHRS3 ITGA6 ITGB2 LOXL3 MMP28 PFKFB1 PPARGC1B SERPINE1 SNAI1 TIMP1 VCAM1

Column: JCB_202111137_TableS3.xlsx-AD16_EX527_Down_genes_GO_BP-Unnamed_36
Genes (16): ADAMTS9 ALPL ANXA2 APOB CAPNS1 COL5A1 CTSL ELANE HGF HMGCR PEMT RAMP2 SCP2 SNAI1 SPARC TMSB4X

Column: JCB_202111137_TableS3.xlsx-AD16_EX527_Down_genes_GO_BP-Unnamed_37
Genes (18): ACAT2 ADAM12 ADAMTS9 AGT ANXA2 COL5A2 CST3 HMGCS1 ITGA6 JAG1 LOX LOXL3 OSBPL7 PSMD14 RBP4 SULF2 TIMP1 TMSB4X

Column: JCB_202111137_TableS3.xlsx-AD16_EX527_Down_genes_GO_BP-Unnamed_38
Genes (16): ADAMTS9 AGT CAV2 COL1A1 COL5A1 ETFA FERMT1 ID3 IP6K2 LIAS OXCT1 PTGES RECK SERPINE1 SMOC2 TLL2

Column: JCB_202111137_TableS3.xlsx-AD16_EX527_Down_genes_GO_BP-Unnamed_39
Genes (17): ACADS ADAM12 ADCY5 ANXA2 CAV2 COL1A2 COL8A1 DPEP1 IDH1 ITGA6 ITGB2 PDCD4 RECK SCD SERPINE1 SULF2 TOB1

Column: JCB_202111137_TableS3.xlsx-AD16_EX527_Down_genes_GO_BP-Unnamed_40
Genes (16): ACAA2 ADAM12 ASPN CHST11 COL28A1 COL3A1 DGAT2 ECHS1 ELANE ELN FERMT1 GJA1 LOX MMP28 MPC2 TGFBI

Column: JCB_202111137_TableS3.xlsx-AD16_EX527_Down_genes_GO_BP-Unnamed_41
Genes (16): ADAMTS2 ADH4 CHRDL1 COL28A1 COL5A1 COL8A1 CTSL ECHDC2 ELANE ELN IDH1 PID1 SERPINE1 SERPINF1 SULF2 THEM4

Column: JCB_202111137_TableS3.xlsx-AD16_EX527_Down_genes_GO_BP-Unnamed_42
Genes (17): ADAMTS9 CAPNS1 COL8A1 CST3 DLX5 ECHDC1 FERMT1 IGFBP5 ITGA6 LEPR LOXL3 PEMT RDH10 SERPINE1 SNAI2 TGFBI VIT

Column: JCB_202111137_TableS3.xlsx-AD16_EX527_Down_genes_GO_BP-Unnamed_43
Genes (18): ABCG1 ACAD8 ADAMTS2 ADAMTS9 ANXA2 AREG CLEC3B COL11A1 JAM2 LGMN LOX OSBPL7 PDCD4 PEX7 RECK SESN1 TGFBI TLL2

Column: JCB_202111137_TableS3.xlsx-AD16_EX527_Down_genes_GO_BP-Unnamed_44
Genes (19): ADAM12 AEBP1 AGT ALDH1A3 COL11A1 CRISPLD2 DDX5 FERMT1 GJA1 ITGA6 ITGA9 LIAS PDCD4 PDE3B PGM1 RECK SMOC2 SORBS1 VIT

Column: JCB_202111137_TableS3.xlsx-AD16_EX527_Down_genes_GO_BP-Unnamed_45
Genes (18): ADAM12 ADAMTS4 ADAMTS9 CAT CAV2 COL5A1 CTHRC1 DEGS1 DKK1 DLAT DPEP1 GJA1 IBSP ITGB2 MYH11 PDCD4 SERPINF1 SULF2

Column: JCB_202111137_TableS3.xlsx-AD16_EX527_Down_genes_GO_BP-Unnamed_46
Genes (18): APOB COL3A1 COL5A1 COL8A1 CXCL12 DECR1 IGFBP5 ITGA6 ITGA7 LOXL3 LRP4 MMP7 MPC2 NGFR PHLDB1 RECK SERPINF1 SUCLG1

Column: JCB_202111137_TableS3.xlsx-AD16_EX527_Down_genes_GO_BP-Unnamed_47
Genes (17): ALDH1L1 AREG CCDC80 CHST11 COL5A1 COL8A1 HMGCS1 IGFBP5 ITGA7 KREMEN1 MMP28 PID1 PTN SCD5 SERPINF1 TGFBI VCAM1

Column: JCB_202111137_TableS3.xlsx-AD16_EX527_Down_genes_GO_BP-Unnamed_48
Genes (18): ADAMTS9 AREG COL11A1 DKK1 ECM2 GJA1 ID1 IDH1 ITGA6 NDUFAB1 OXCT1 PHLDB1 RASSF2 SNAI2 SPARC SUOX TGFBI WFDC1

Column: JCB_202111137_TableS3.xlsx-AD16_EX527_Down_genes_GO_BP-Unnamed_49
Genes (19): ACAA2 ACVR1C ADCY5 CASP8 COL11A1 CYB5A FBLN2 HACL1 IGFBP2 LGMN MMP28 MYH11 PDCD4 PDE3B PTN RECK SEMA7A SERPINF1 TIMP1

Column: JCB_202111137_TableS3.xlsx-AD16_EX527_Down_genes_GO_BP-Unnamed_50
Genes (19): ABI3BP ACADM ANGPT1 APOD COL1A1 COL5A1 GJA1 GLI2 ID1 MTARC1 MYH11 NGFR PDE3B SCUBE1 SESN1 SOCS3 SORBS1 SRSF6 WFDC1

Column: JCB_202111137_TableS3.xlsx-AD16_EX527_Down_genes_GO_BP-Unnamed_51
Genes (19): ACVR1C CAT COL5A3 DKK1 GPR173 HMGCR HPD IGFBP7 JAM2 PDCD4 PDE3B PTN RAMP2 SCP2 SCUBE1 SERPINF1 SHOX2 SRSF6 THEM4

Column: JCB_202111137_TableS3.xlsx-AD16_EX527_Down_genes_GO_BP-Unnamed_52
Genes (18): ACAT2 APOB ATP1A2 BCKDHB COL1A2 COL28A1 CXCL12 GJA1 HAPLN1 ID1 ITGA9 LAMTOR5 NGFR PDE3A PSME3 RBP4 S1PR1 SDC1

Column: JCB_202111137_TableS3.xlsx-AD16_EX527_Down_genes_GO_BP-Unnamed_53
Genes (18): ADAMTS2 BTG1 COL5A2 CXCL12 DKK1 ETFA GJA1 HMGCS1 HMOX1 HSP90B1 ID4 IGFBP5 IP6K2 LEPR PPARGC1B PSMD5 PTN SERPINF1

Column: JCB_202111137_TableS3.xlsx-AD16_EX527_Down_genes_GO_BP-Unnamed_54
Genes (19): ACADS ALPL AREG CASP8 CLEC11A COL16A1 CST3 CXCL12 DHRS3 GUCY1B1 ID1 IGFBP2 JAG1 OXCT1 PSME1 SERPINF1 SOCS3 SRSF6 TIMP4

Column: JCB_202111137_TableS3.xlsx-AD16_EX527_Down_genes_GO_BP-Unnamed_55
Genes (18): ADCY5 AGT ANXA2 BTG1 CALCRL CLU CXCL12 ECHS1 IGFBP5 JAG1 NCOA5 NSDHL PDE3B PIK3R3 PSMB2 RFLNA SOCS3 TLL2

Column: JCB_202111137_TableS3.xlsx-AD16_EX527_Down_genes_GO_BP-Unnamed_56
Genes (19): ACVR1C AEBP1 APOD AREG CAV2 DKK1 ECHDC2 FERMT1 FZD4 IGFBP5 IGFBP7 PDE3A PDGFD PIK3R3 PKDCC PSMA3 RDH14 SDC1 TRIB1

Column: JCB_202111137_TableS3.xlsx-AD16_EX527_Down_genes_GO_BP-Unnamed_57
Genes (17): ACVR1C ADAMTS4 COL3A1 DKK1 ECHDC1 HMGCR HMOX1 ID3 IGFBP2 JUNB NFKBIA NGFR PSMB10 PTN RDH5 SULF2 TWIST2

Column: JCB_202111137_TableS3.xlsx-AD16_EX527_Down_genes_GO_BP-Unnamed_58
Genes (19): ACAD8 ANGPT2 AQP3 CASP8 CLU HMOX1 ID1 LOX MMP7 PPARGC1B PRDX3 PSMB3 PTN RBP4 RETSAT SMOC1 VCAM1 WFDC1 ZNF703

Column: JCB_202111137_TableS3.xlsx-AD16_EX527_Down_genes_GO_BP-Unnamed_59
Genes (18): BTG1 GGT7 HDAC1 HMGB1 HMOX1 ID1 IP6K2 JAG1 NGFR PHLDB1 PM20D1 SMOC2 SOCS3 SPARC SRSF6 THBS3 TM7SF2 ZNF703

Column: JCB_202111137_TableS3.xlsx-AD16_EX527_Down_genes_GO_BP-Unnamed_60
Genes (19): AKIRIN2 BTG1 CALCRL FABP5 GUCY1B1 ID3 ISCU ITGB2 JAG1 KLF10 NAB2 PDE3B PDGFD PTN RDH10 SFRP4 TIMP1 TRIB1 VIT

Column: JCB_202111137_TableS3.xlsx-AD16_EX527_Down_genes_GO_BP-Unnamed_61
Genes (20): ACSL4 ACVR1C ANGPT2 BBS4 CALCRL CCND3 CHST11 COL1A1 CTSL GLRX GSN ID1 JAM2 LBP NFKBIA PAWR PDE3A PDGFD PEX7 SBDS

Column: JCB_202111137_TableS3.xlsx-AD16_EX527_Down_genes_GO_BP-Unnamed_62
Genes (19): ALDH1A3 ANGPT2 BTG1 CD55 DKK1 ELOVL3 FST FZD4 HP IDH1 ITGA9 MAP2K6 PAWR PIK3R3 RAMP2 SESN1 TSHR VCAM1 ZNF703

Column: JCB_202111137_TableS3.xlsx-AD16_EX527_Down_genes_GO_BP-Unnamed_63
Genes (18): ACAA2 ACSL5 ANGPT2 ASPN CASP8 COL1A2 DEGS1 HDAC1 IBSP JAGN1 JUNB LOX PBLD PDCD4 PIK3R3 RHOB TXNIP ZNF703

Column: JCB_202111137_TableS3.xlsx-AD16_EX527_Down_genes_GO_BP-Unnamed_64
Genes (19): ADAMTS12 ANGPT1 BBS4 BTG2 COL5A2 DECR1 FGF7 GJA1 HDAC1 HMGB1 HMOX1 ITGA7 KCNB1 LOXL3 NCOA5 PCCB SDC1 SRSF6 TOB1

Column: JCB_202111137_TableS3.xlsx-AD16_EX527_Down_genes_GO_BP-Unnamed_65
Genes (17): ADAMTS12 BBS4 BPNT1 CCDC80 COL16A1 DLX5 FZD4 GPR173 HDAC1 HMOX1 HTRA3 JAG1 KLF10 SCD5 SERPINF1 SESN1 THEM4

Column: JCB_202111137_TableS3.xlsx-AD16_EX527_Down_genes_GO_BP-Unnamed_66
Genes (17): ASPN ATP1A2 CALCRL CLU CXCL12 ECM2 EGR3 ELANE GDF7 HMOX1 JUNB LIPE NDUFAB1 PSME3 RHOB SFRP4 SKP2

Column: JCB_202111137_TableS3.xlsx-AD16_EX527_Down_genes_GO_BP-Unnamed_67
Genes (18): ANGPT2 ANOS1 DLX5 FBLN2 FGF7 GSN HACL1 HMOX1 IGFBP5 JAG1 MYC PBLD PON2 PPARGC1B PRDX3 PSMD5 S100B SERPINE1

Column: JCB_202111137_TableS3.xlsx-AD16_EX527_Down_genes_GO_BP-Unnamed_68
Genes (17): ABI3BP ACADM ADAMTS12 AREG CALCRL CLEC3B CTHRC1 FZD4 GDF7 GPR173 JAG1 LEPR MGST1 PSME1 SESN1 STMN2 TOB1

Column: JCB_202111137_TableS3.xlsx-AD16_EX527_Down_genes_GO_BP-Unnamed_69
Genes (15): ABCG1 ADAMTS12 APELA COL5A3 EFNA1 EGR3 GPX3 ID3 IGFBP2 JAG1 MYC PDCD4 PSMB2 SCP2 TRIB1

Column: JCB_202111137_TableS3.xlsx-AD16_EX527_Down_genes_GO_BP-Unnamed_70
Genes (18): ACAT2 ANGPT2 ANOS1 APELA CTHRC1 DHRS3 GJA1 HAPLN1 HTRA3 NFKBIA PLAU PSMA3 RHOB SOD3 THY1 TRABD2A TRIB1 WFDC1

Column: JCB_202111137_TableS3.xlsx-AD16_EX527_Down_genes_GO_BP-Unnamed_71
Genes (17): BBS4 CRISPLD2 CTHRC1 EFNA1 ETFA FST JAGN1 MYC NFKBIA NPY2R PAWR PLAU PSMB10 SERPINF1 SNAI1 SOCS3 TRABD2B

Column: JCB_202111137_TableS3.xlsx-AD16_EX527_Down_genes_GO_BP-Unnamed_72
Genes (15): ACADS CD55 CXCL12 EFNA1 EGR3 HMGB1 KAZALD1 LMO3 LRP4 NSDHL PDE3B PLAU PSMB3 THY1 TRABD2A

Column: JCB_202111137_TableS3.xlsx-AD16_EX527_Down_genes_GO_BP-Unnamed_73
Genes (16): ANGPT2 APELA ASPN ECHS1 FZD4 GGT7 IGFBP5 LFNG NPY2R PDE3A PIK3IP1 PRDX3 RDH14 SCUBE3 THY1 TRABD2B

Column: JCB_202111137_TableS3.xlsx-AD16_EX527_Down_genes_GO_BP-Unnamed_74
Genes (18): AREG CHRDL1 DKK1 ECHDC2 EFNA1 EYA2 HIGD1A HMGB1 ID3 JAGN1 MFAP5 NPY2R PLAUR RDH10 RDH5 RHOB TLE3 VEGFA

Column: JCB_202111137_TableS3.xlsx-AD16_EX527_Down_genes_GO_BP-Unnamed_75
Genes (19): AKIRIN2 AQP3 CASP8 CILP ECHDC1 EFEMP2 GLI2 HDAC1 IGFBP2 LBP MDFI NLGN4X P3H1 PEX7 PLAUR RETSAT RNF125 THY1 VEGFA

Column: JCB_202111137_TableS3.xlsx-AD16_EX527_Down_genes_GO_BP-Unnamed_76
Genes (17): ACAD8 ADGRB1 ALDH1A3 DIO3 GLI2 HDAC1 LRP4 NCOA5 NPY2R PBLD PRDX6 RNF125 SAA1 SFRP4 TM7SF2 VEPH1 WFDC1

Column: JCB_202111137_TableS3.xlsx-AD16_EX527_Down_genes_GO_BP-Unnamed_77
Genes (15): ADGRB1 BBS4 CEBPA DEGS1 DNAJC15 IGFBP7 KREMEN1 PBLD PEG10 PGM1 SFRP4 SHOX2 SOCS3 TNFAIP6 VEGFA

Column: JCB_202111137_TableS3.xlsx-AD16_EX527_Down_genes_GO_BP-Unnamed_78
Genes (16): ADAMTS12 AOC3 DECR1 DHRS11 DLAT GLI2 MVD NFATC2 NGFR NLGN4X PBLD PDE3B RASL11B RBX1 S1PR1 TOB1

Column: JCB_202111137_TableS3.xlsx-AD16_EX527_Down_genes_GO_BP-Unnamed_79
Genes (17): ADGRB1 BBS4 EGR3 HPSE LFNG LIMA1 MYC PDE3A PDIA3 PLA2G2A PTN S1PR1 SCD5 SHOX2 SUCLG1 TOB1 UCHL1

Column: JCB_202111137_TableS3.xlsx-AD16_EX527_Down_genes_GO_BP-Unnamed_80
Genes (17): ADAMTS12 ALDH1L1 CYCS DKK1 EGR3 FGF7 HPSE ID1 NDUFAB1 PLTP S1PR1 SHOX2 TANK TLE3 TRABD2A VEGFA VEGFD

Column: JCB_202111137_TableS3.xlsx-AD16_EX527_Down_genes_GO_BP-Unnamed_81
Genes (18): AGPAT2 BTG1 CASP8 DIO3 DLX5 DNAJB9 EMC10 FST GLI2 HACL1 HTRA3 ID4 NFATC2 SKP2 SUOX TRABD2B VEGFD WWC1

Column: JCB_202111137_TableS3.xlsx-AD16_EX527_Down_genes_GO_BP-Unnamed_82
Genes (18): ACADM ADGRB1 ANOS1 CYB5A DGAT1 EMC10 ESM1 FST HIGD1A LMO3 NCOA5 PDGFD PLAT PPM1B PRXL2A S100B S1PR1 TGM2

Column: JCB_202111137_TableS3.xlsx-AD16_EX527_Down_genes_GO_BP-Unnamed_83
Genes (18): ACVR1C AOC3 APELA CPE DBI EGR3 ESM1 FGF7 GDF7 HPSE IGFBP7 LMO3 MTARC1 PLAT S1PR1 SAT1 SCP2 SERPING1

Column: JCB_202111137_TableS3.xlsx-AD16_EX527_Down_genes_GO_BP-Unnamed_84
Genes (18): ACAT2 APELA ASPN CTHRC1 DLX5 HPD HPSE NDUFC2 NGFR PDIA3 PKP2 PLAAT3 S100B SAT1 SERPING1 TGM2 VEGFD ZNF703

Column: JCB_202111137_TableS3.xlsx-AD16_EX527_Down_genes_GO_BP-Unnamed_85
Genes (18): BCKDHB CHRDL1 COQ2 CRLF1 CTHRC1 CYCS EMC10 ETFA GDF7 IGFBP6 KLB PMP22 PTN PYGL ROM1 SEMA7A SRSF6 TGM2

Column: JCB_202111137_TableS3.xlsx-AD16_EX527_Down_genes_GO_BP-Unnamed_86
Genes (18): ACADS CDKN2B CILP DDX5 ENPEP ESM1 GPAT3 ID1 KLF10 PIK3IP1 PITX2 PLAU PNP S100A11 SEMA3G STBD1 TGM2 VEGFA

Column: JCB_202111137_TableS3.xlsx-AD16_EX527_Down_genes_GO_BP-Unnamed_87
Genes (18): AGPAT5 BTG1 CCND3 CDKN2A COPS8 CYP4B1 DIO3 ECHS1 EFNA1 ENPEP FKBP1A GPD1L MYC OGN PCSK5 SAT1 STMN2 VEPH1

Column: JCB_202111137_TableS3.xlsx-AD16_EX527_Down_genes_GO_BP-Unnamed_88
Genes (17): ALDH9A1 APELA AZGP1 ECHDC2 EFNA1 FBXW8 GLI2 IDI1 IRX3 MYC NRCAM PDGFD PEG10 PM20D1 THY1 TSHR UBE2A

Column: JCB_202111137_TableS3.xlsx-AD16_EX527_Down_genes_GO_BP-Unnamed_89
Genes (17): ACVR1C ADGRB1 ANGPT4 CPE CTHRC1 ECHDC1 FABP5 FKBP1A MOGAT1 NDUFS2 PIGK PKP2 PLAUR RASL11B RFLNA THY1 TXNIP

Column: JCB_202111137_TableS3.xlsx-AD16_EX527_Down_genes_GO_BP-Unnamed_90
Genes (17): AAMP ACAD8 ACSL4 AGT ANGPT4 BTG2 EFEMP1 EFNA1 ENPEP IGFBP6 MYC NFATC2 NPY2R NRCAM PISD WWC1 ZNF703

Column: JCB_202111137_TableS3.xlsx-AD16_EX527_Down_genes_GO_BP-Unnamed_91
Genes (18): AAMP C6 ELOVL3 FBXW8 ID4 PCSK5 PGM1 PIK3R3 PLAT PLAU PLAUR PPP1R1A ROM1 SOCS3 SRSF6 THBS3 THY1 TRABD2A

Column: JCB_202111137_TableS3.xlsx-AD16_EX527_Down_genes_GO_BP-Unnamed_92
Genes (18): ACSL5 C6 CPE DLAT EMX2 HS6ST1 KLF10 LRP4 P3H1 PDE3B PKP2 PMP22 RNF125 SDC1 SEMA7A SERPINB8 SMOX TRABD2B

Column: JCB_202111137_TableS3.xlsx-AD16_EX527_Down_genes_GO_BP-Unnamed_93
Genes (17): BBOX1 CCND3 ENPEP HIGD1A HS6ST1 JUNB KREMEN1 NPR3 NRCAM PCCB PDE3A PLA2G2A PTPRF SEMA3G SGCD SUCLG1 WNK4

Column: JCB_202111137_TableS3.xlsx-AD16_EX527_Down_genes_GO_BP-Unnamed_94
Genes (18): ALDH1L1 ALX4 ANGPT4 APELA ATP6AP2 BPNT1 CYBRD1 IGFBP7 LAMTOR5 NEBL PARP2 PCSK5 RASSF2 RBX1 SAA1 SRCIN1 TSHR VEGFA
